Source: Rummagene, which extracts columns of genes from supplementary tables. Genes are given as human symbols even where the study used another organism, and not in the table's order.

Genes (5): IL6 IL4 IL17A IL10 IL2
Column: v1.xml-Table_2-Cytokines

Paper: PMC6582954
